Paper: PMC8964404
Gene lists read by software from the paper's tables and supplementary files (Rummagene). Names were converted to human gene symbols, whatever the organism studied; row order is not kept.

Column: fcell-10-765887.nxml--Unnamed_1
Caption: was performed in EDTA (pH 8.0). After the antigen retrieval, slices were blocked with **2**  Primary antibodiesAcαtubLTL-FITCAQP1RSPH4AFOXJ1RFX3αSMAKIM-1ANXA2ANXA3VIMPFKPp21LMNB1
Genes (11): TCEAL1, LMNB1, VIM, FOXJ1, AQP1, ANXA2, RSPH4A, RFX3, ANXA3, HAVCR1, PFKP
